Paper: PMC4212813
Source: Rummagene, which extracts columns of genes from supplementary tables. Genes are given as human symbols even where the study used another organism, and not in the table's order.

Column: coaci-14-491.nxml--Gene
Caption: has expanded with a burgeoning number of monogenic diseases and their underlying genes (Table **1**)  Molecular basis of selected monogenic autoinflammatory diseasesMEFVTNFRSF1AMVKNLRP3IL1RNIL36RNPSTPIP1NOD2IL10RA, IL10RB, IL10CARD14PSMB8TMEM173CECR1PLCG2RBCK1
Genes (14): IL1RN PLCG2 MVK IL36RN PSMB8 NOD2 CARD14 NLRP3 TNFRSF1A RBCK1 ADA2 PSTPIP1 STING1 MEFV
